Paper: PMC12193168
Gene lists read by software from the paper's tables and supplementary files (Rummagene). Names were converted to human gene symbols, whatever the organism studied; row order is not kept.

Column: ijms-26-05667.nxml-Table_1-Gene
Genes (6): BGLAP CEBPD COL1A1 GAPDH RUNX2 SPP1
